Source: Rummagene, which extracts columns of genes from supplementary tables. Genes are given as human symbols even where the study used another organism, and not in the table's order.

Genes (19): ADIPOQ, AGT, AGTR1, AKT1, APOA1, APOE, AR, ARG1, B2M, BCL2, C3, CCL2, CCL5, CCR2, CCR5, CD40, CDKN1A, CDKN2A, CFH
Column: 41598_2020_Article_77632.nxml--ACE
Caption: were present in all five sets: APOA1, APOE, B2M, CTLA4, F2, F5, HMOX1 and STAT**3**  Genes shared by COVID-19 comorbiditiesSLC6A4SOCS1SOCS3SOD2SPP1STAT3TERTTGFB1THBDTIMP1TIMP2TLR2TLR4TLR9TNFTNFRSF10BTNFRSF1ATNFRSF1BTP53

Genes (19): CCN2, CTLA4, CTNNB1, CX3CL1, CXCL10, CXCL12, CXCL8, CYP2D6, CYP2E1, CYP3A4, EGF, EGFR, ENG, EPO, ESR1, F2, F5, FAS, FASLG
Column: 41598_2020_Article_77632.nxml--CHI3L1

Genes (19): FN1, FOXC2, GSTM1, GSTP1, HAMP, HFE, HGF, HLA-B, HLA-DQA1, HLA-DQB1, HLA-DRA, HLA-DRB1, HMOX1, HSPA5, ICAM1, IFNA1, IFNG, IGF1, IGF2
Column: 41598_2020_Article_77632.nxml--FGA

Genes (19): IL12A, IL12B, IL15, IL18, IL1A, IL1B, IL1RN, IL2, IL4, IL4R, IL6, IRS1, ITGB3, LCAT, LDLR, LEP, LTA, MAPK1, MBL2
Column: 41598_2020_Article_77632.nxml--IL10

Genes (19): MMP1, MMP2, MMP3, MMP9, MPO, MTHFR, MTOR, NFE2L2, NFKB1, NOS2, NOS3, NOTCH2, NPPB, PIK3CA, PON1, PRKDC, PTGS2, PTPN22, SCARB1
Column: 41598_2020_Article_77632.nxml--MIF

Genes (19): SLC6A4, SOCS1, SOCS3, SOD2, SPP1, STAT3, TERT, TGFB1, THBD, TIMP1, TIMP2, TLR2, TLR4, TLR9, TNF, TNFRSF10B, TNFRSF1A, TNFRSF1B, TP53
Column: 41598_2020_Article_77632.nxml--SERPINA1

Paper: PMC7704638
